Gene lists read by software from the paper's tables and supplementary files (Rummagene). Names were converted to human gene symbols, whatever the organism studied; row order is not kept.

Genes (494): ABRAXAS1 ABRAXAS2 ALKBH2 ALKBH3 APEX1 APEX2 APLF APTX ARID1A ARID1B ASH1L ATAD2 ATAD5 ATM ATMIN ATR ATRIP ATRX AUNIP AURKA AURKB BABAM1 BABAM2 BAP1 BARD1 BCCIP BCOR BCORL1 BEX1 BLM BLTP3A BOD1L1 BRAT1 BRCA1 BRCA2 BRCC3 BRIP1 BUB1 BUB1B BUB3 CBX4 CBX8 CCNA1 CCNA2 CCNB1 CCND1 CCND2 CCND3 CCNE1 CCNH CDC20 CDC25A CDC25B CDC25C CDC45 CDC5L CDC6 CDC7 CDCA7L CDH1 CDH4 CDK1 CDK12 CDK2 CDK3 CDK4 CDK5RAP3 CDK6 CDK7 CDKN1A CDKN1B CDKN2A CDT1 CETN2 CHAF1A CHD1L CHD2 CHD3 CHD4 CHD5 CHD6 CHD7 CHD8 CHEK1 CHEK2 CINP CLK2 CLSPN CNOT12 CTCF CUX1 CYREN DAXX DCLRE1A DCLRE1B DCLRE1C DDB1 DDB2 DDX11 DIAPH1 DMC1 DNA2 DNTT DONSON DUT E2F1 E2F2 E2F3 E2F4 E2F5 E2F6 E2F7 EEPD1 EME1 EME2 EMSY ENDOV ERCC1 ERCC2 ERCC3 ERCC4 ERCC5 ERCC6 ERCC6L ERCC6L2 ERCC8 ESCO1 ESCO2 ESPL1 ETAA1 EXO1 EZH2 FAAP100 FAAP20 FAAP24 FAM111A FAN1 FANCA FANCB FANCC FANCD2 FANCE FANCF FANCG FANCI FANCL FANCM FBH1 FBXO5 FBXW7 FEN1 FIGNL1 GEN1 GMNN GRWD1 GTF2H1 GTF2H2 GTF2H3 GTF2H4 GTF2H5 H2AX H3-3A HDAC1 HDAC2 HELB HELLS HELQ HIPK2 HLTF HPF1 HUS1 HUS1B ID2 ID4 IDUA INTS3 INTS6 JARID2 JMJD1C KAT5 KAT7 KAT8 KDM2A KDM3A KDM3B KDM4B KDM5B KDM5C KDM8 KMT2A KMT2B KMT2C KMT2D KRAS L3MBTL2 LIG1 LIG3 LIG4 LRR1 MAD1L1 MAD2L1 MAD2L2 MAGEF1 MAPK14 MAPKAPK2 MAX MBD2 MBD3 MBD4 MCM10 MCM6 MCM7 MCM8 MCM9 MCPH1 MDC1 MDM2 MELK MGMT MLH1 MLH3 MMS19 MMS22L MNAT1 MORF4L1 MORF4L2 MPG MPLKIP MRE11 MRGBP MSH2 MSH3 MSH4 MSH5 MSH6 MTA1 MTA2 MTA3 MTBP MUS81 MUTYH MYC NABP2 NAT10 NBN NCOA1 NEIL1 NEIL2 NEIL3 NEK11 NEK8 NF1 NHEJ1 NR0B1 NSMCE2 NSMCE3 NTHL1 NUB1 NUDT1 NUDT16L1 OARD1 OGG1 PALB2 PARP1 PARP2 PARP3 PARP4 PARP9 PARPBP PAXIP1 PAXX PCLAF PCNA PER1 PGAP2 PHB1 PHF11 PIAS1 PIAS2 PIAS3 PIAS4 PIF1 PIK3CA PLK1 PMS1 PMS2 PNKP POGZ POLB POLD1 POLD2 POLD3 POLD4 POLE POLE2 POLE3 POLE4 POLG POLH POLI POLK POLL POLM POLN POLQ PPM1D PPP1R12A PPP4C PPP5C PRDM9 PRIM2 PRIMPOL PRKDC PRMT1 PRMT5 PRPF19 PSIP1 PTEN PTTG1 RAD1 RAD17 RAD18 RAD21 RAD23A RAD23B RAD50 RAD51 RAD51AP1 RAD51B RAD51C RAD51D RAD52 RAD54B RAD54L RAD54L2 RAD9A RAD9B RANBP2 RB1 RBBP4 RBBP7 RBBP8 RBL1 RBL2 RDM1 RECQL RECQL4 RECQL5 REV1 REV3L RFC2 RFC3 RFC4 RFC5 RFWD3 RHNO1 RIF1 RINT1 RMI1 RMI2 RNASEH1 RNASEH2B RNF138 RNF168 RNF169 RNF4 RNF8 RPA1 RPA2 RPA3 RPA4 RRM1 RRM2 RRM2B RTEL1 RUNX2 SAMHD1 SENP1 SENP2 SENP3 SENP5 SENP6 SENP7 SETD1A SETD1B SETD2 SETD3 SETMAR SETX SHLD2 SHLD3 SHPRH SIAH1 SIRT7 SLF1 SLF2 SLFN11 SLX1A SLX1B SLX4 SLX4IP SMAD1 SMAD2 SMAD3 SMAD4 SMAD5 SMARCA1 SMARCA4 SMARCAD1 SMARCAL1 SMARCD2 SMC5 SMC6 SMCHD1 SMG1 SMUG1 SMYD3 SPIDR SPO11 SPRTN SRCAP SSBP1 SSBP2 STK4 SWSAP1 TDG TDP1 TDP2 TELO2 TICRR TIMELESS TIPIN TK1 TONSL TOP1 TOP2A TOP2B TOP3A TOP3B TOPBP1 TOPORS TP53 TP53BP1 TRAF7 TREX1 TREX2 TRIM27 TRIM69 TRIP13 TTI1 TTI2 TTK UBE2A UBE2B UBE2I UBE2N UBE2T UBE2V2 UBE2W UBR2 UBR5 UFD1 UHRF1 UHRF2 UIMC1 UNG USP1 USP28 USP34 USP44 USP48 USP7 UVSSA VCP WDR48 WEE1 WRAP53 WRN WRNIP1 XAB2 XPA XPC XRCC1 XRCC2 XRCC3 XRCC4 XRCC5 XRCC6 ZMYM3 ZNF146 ZNF451 ZRANB3 ZSWIM7 ZUP1
Column: 41467_2024_45979_MOESM4_ESM.xlsx-Gene_name_only-ACVR1

Genes (116): ABRAXAS1 APEX1 ATM ATR ATRIP BARD1 BLM BRCA1 BRCA2 BRIP1 BUB1 BUB1B BUB3 CDC20 CDH1 CHEK1 CHEK2 CLSPN DCLRE1C DNTT ESPL1 EXO1 FAAP100 FAAP20 FANCA FANCB FANCC FANCD2 FANCE FANCG FANCI FANCL FANCM FBXO5 FEN1 HLTF HUS1 HUS1B LIG1 LIG3 LIG4 MAD1L1 MAD2L1 MAD2L2 MLH1 MLH3 MRE11 MSH2 MSH3 MSH6 MUS81 NBN NEIL1 NEIL2 NEIL3 NHEJ1 OGG1 PALB2 PARP1 PARP2 PARP3 PARP4 PARPBP PCNA PMS1 PMS2 PNKP POLD1 POLE POLH POLI POLK POLL POLM POLQ PTTG1 RAD1 RAD17 RAD18 RAD23B RAD50 RAD51 RAD51B RAD51C RAD51D RAD54L RAD9A RAD9B RBBP8 REV1 RIF1 RNASEH1 RNF168 RNF169 RNF8 RRM1 RRM2 RRM2B SHPRH SLX4 TK1 TOP3A TOPBP1 TRIM69 UBE2A UBE2B UBE2T UIMC1 USP1 USP7 XPA XPC XRCC1 XRCC2 XRCC4 ZRANB3
Column: 41467_2024_45979_MOESM7_ESM.xlsx-Sheet1-Gene_Name

Paper: PMC10912752
